Paper: PMC8026677
Gene lists read by software from the paper's tables and supplementary files (Rummagene). Names were converted to human gene symbols, whatever the organism studied; row order is not kept.

Column: v1.xml-Table_1-Indicative_markers_for_PFS_Multivariable_Analysis_cutpoint_median
Genes (6): LAG3 CSF1R PDCD1LG2 B2M CD8A IRF1

Column: v1.xml-Table_1-Unnamed_3
Genes (6): LAG3 IRF1 HAVCR2 PDCD1LG2 B2M CD8A
